Paper: PMC11071218
Gene lists read by software from the paper's tables and supplementary files (Rummagene). Names were converted to human gene symbols, whatever the organism studied; row order is not kept.

Column: 12885_2024_Article_12318.nxml-Table_1-Gene_name_Homo_sapiens
Genes (13): WNT7B, CCND2, WNT5A, CDH1, GAPDH, CCND1, WNT3, CDH2, WNT7A, WNT16, AXIN2, WNT11, WNT10B
